Paper: PMC5597468
Source: Rummagene, which extracts columns of genes from supplementary tables. Genes are given as human symbols even where the study used another organism, and not in the table's order.

Column: GCC-56-769-s001.docx-0-Table_1_Tumor_Suppressor_Genes_TSGs_and_Oncogene_OGs_analyzed
Caption: Supporting Information Tables  Click here for additional data file
Genes (137): ABL1 ACVR1B AKT1 ALK AMER1 APC AR ARID1A ARID1B ARID2 ASXL1 ATM ATRX AXIN1 B2M BAP1 BCL2 BCOR BRAF BRCA1 BRCA2 CARD11 CASP8 CBL CCND1 CDC73 CDH1 CDKN2A CDKN2C CEBPA CIC CREBBP CRLF2 CSF1R CTNNB1 CYLD DAXX DNMT1 DNMT3A EGFR EP300 ERBB2 EZH2 FBXW7 FGFR2 FGFR3 FLT3 FOXL2 FUBP1 GATA1 GATA2 GATA3 GNA11 GNAQ GNAS H3-3A H3C2 HNF1A HRAS IDH1 IDH2 IKZF1 JAK1 JAK2 JAK3 KDM5C KDM6A KIT KLF4 KMT2C KRAS LMO1 MAP2K1 MAP2K4 MAP3K1 MDM2 MDM4 MED12 MEN1 MET MLH1 MPL MSH2 MSH6 MYC MYCL MYCN MYD88 NCOA3 NCOR1 NF1 NF2 NFE2L2 NKX2-1 NOTCH1 NOTCH2 NPM1 NRAS PAX5 PBRM1 PDGFRA PHF6 PIK3CA PIK3R1 PPP2R1A PRDM1 PTCH1 PTEN PTPN11 RB1 RET RNF43 RUNX1 SETBP1 SETD2 SF3B1 SKP2 SMAD2 SMAD4 SMARCA4 SMARCB1 SMO SOCS1 SOX9 SPOP SRSF2 STAG2 STK11 TET2 TNFAIP3 TP53 TRAF7 TSC1 TSHR U2AF1 VHL WT1

Column: GCC-56-769-s001.docx-1-Supplemental_Table_2_Associations_between_Tumor_Suppressor_Gene_expression_in_tumor_and_normal_mucosa_in_MSI_tumors; GCC-56-769-s001.docx-2-Supplemental_Table_3_TSG_differential_expression_in_tumor_and_normal_mucosa_in_MSS_tumors
Caption: Supporting Information Tables  Click here for additional data file
Genes (73): ACVR1B AMER1 APC ARID1A ARID1B ARID2 ASXL1 ATM ATRX AXIN1 B2M BAP1 BCOR BRCA1 BRCA2 CASP8 CDC73 CDH1 CDKN2A CDKN2C CEBPA CIC CREBBP CYLD DAXX EP300 FBXW7 FUBP1 GATA1 GATA3 HNF1A IKZF1 KDM5C KDM6A KMT2C MAP2K4 MAP3K1 MEN1 MLH1 MSH2 MSH6 NCOR1 NF1 NF2 NOTCH1 NOTCH2 NPM1 PAX5 PBRM1 PHF6 PIK3R1 PRDM1 PTCH1 PTEN RB1 RNF43 RUNX1 SETD2 SMAD2 SMAD4 SMARCA4 SMARCB1 SOCS1 SOX9 STAG2 STK11 TET2 TNFAIP3 TP53 TRAF7 TSC1 VHL WT1

Column: GCC-56-769-s001.docx-3-Supplemental_Table_4_Oncogenes_Differential_Expression_in_Microsatellite_Unstable_Colorectal_Cancer; GCC-56-769-s001.docx-4-Supplemental_Table_5_Oncogenes_Differential_Expression_in_Microsatellite_Stable_Colorectal_Cancer
Caption: Supporting Information Tables  Click here for additional data file
Genes (59): ABL1 AKT1 ALK AR BCL2 BRAF CARD11 CBL CCND1 CSF1R CTNNB1 DNMT1 DNMT3A EGFR ERBB2 EZH2 FGFR2 FGFR3 FLT3 GATA2 GNA11 GNAQ GNAS H3-3A HRAS IDH1 IDH2 JAK1 JAK2 JAK3 KIT KLF4 KRAS MAP2K1 MDM2 MDM4 MED12 MET MPL MYC MYCL MYCN MYD88 NCOA3 NFE2L2 NKX2-1 NRAS PDGFRA PPP2R1A PTPN11 RET SETBP1 SF3B1 SKP2 SMO SPOP SRSF2 TSHR U2AF1
